Gene lists read by software from the paper's tables and supplementary files (Rummagene). Names were converted to human gene symbols, whatever the organism studied; row order is not kept.

Genes (51): AGTPBP1, AKAP3, AKAP4, CEP128, CEP135, CEP70, CFAP43, CFAP44, CFAP45, CFAP47, CFAP52, CFAP54, CFAP57, CFAP65, CFAP70, CFAP91, DMC1, DNAH1, DNAH10, DNAH17, DNAH2, DNAI1, DPY19L2, FANCA, FSIP2, HENMT1, HOOK1, IQCN, KASH5, M1AP, MEI1, MEIOB, MSH4, NUP210L, PLK4, PNLDC1, SPAG17, SPATA16, SPEF2, STAG3, SYCE1, SYCP3, TDRD9, TEX11, TEX14, TEX15, TRIP13, TTC21A, TTC29, XRCC2, ZPBP
Column: 12967_2025_7038_MOESM1_ESM.docx-1-Gene

Genes (435): AAAS, ABCA1, ABCB7, ABCF1, ACLY, ACOX1, ACTR3, ACVR1, ACVR2A, ADAM17, ADNP, ADRM1, ADSL, AHCY, ALG13, AMBP, ANKFY1, APLP2, ARF1, ARF4, ARHGAP6, ARID1A, ARIH2, ASAH1, ASTL, ATAD3A, ATM, ATP1B3, ATP2A2, ATP6AP1, ATP6V1B2, ATP6V1C1, ATP6V1D, ATRIP, BCS1L, BECN1, BIRC6, BMP15, BMPR1A, BMPR1B, BMPR2, BRAF, BRCA2, BRIP1, BRK1, BTF3, BUB1B, CAMK2G, CAMK4, CAPN2, CAPN5, CASC3, CBL, CCBE1, CCS, CCT3, CDC25A, CDC45, CDH1, CDH2, CDH5, CDKN1C, CENPE, CENPU, CEP41, CFTR, CGA, CHCHD4, CHD4, CHEK1, CHM, CHMP4B, CHORDC1, CKAP5, CKS2, CLPP, COLGALT1, COMMD10, COPB2, COPS2, COPS5, COPS8, COX4I1, COX5B, COX6B1, COX7C, CPAP, CPEB1, CR1L, CSE1L, CSNK1A1, CSNK2B, CTBP2, CTCF, CTDNEP1, CTTN, CUL1, CUL3, DAAM1, DAG1, DAZAP1, DAZL, DBF4, DBI, DCTN1, DDAH1, DDOST, DDX24, DDX3X, DDX4, DDX42, DENND4C, DERL1, DHCR7, DHFR, DHX29, DIAPH3, DIS3, DKC1, DLD, DNAJA3, DNAJC8, DNAJC9, DNM2, DNMT1, DOCK4, DPF2, DPPA3, DPY30, DSTN, DTL, DUSP7, DYNC2H1, DYNC2I1, DYNC2LI1, EEF2K, EFTUD2, EGR1, EIF2S2, EIF3B, EIF3H, EIF3M, EIF4G2, EIF6, ELAVL1, ELP3, ENDOG, EPCAM, ERCC1, ERCC2, ERN1, ESPL1, ESR1, ESR2, EXOC1, FADS2, FANCA, FANCC, FBL, FBN1, FBXO43, FEN1, FGFR1, FHIP1A, FIGLA, FLCN, FLII, FNTA, FOLR1, FOXO3, FSHR, FTH1, G6PD, GAB1, GAK, GALT, GAPDH, GGA2, GINS1, GJA1, GLUL, GMNN, GNE, GNL3, GOT1, GPAA1, GPS1, GTF2B, HARS2, HAUS3, HCCS, HEXB, HK2, HNRNPC, HNRNPL, HSP90AB1, HSP90B1, HSPA5, HSPD1, HUWE1, HYLS1, HYOU1, IDH3A, IFT38, IFT88, ILK, IMPDH2, ITGA5, JUP, KASH5, KHDC3L, KIF11, KIF16B, KIF3A, KIF3B, KIF5B, KIT, KPNA2, KPNA6, KPNA7, LAMTOR1, LATS1, LEPR, LHCGR, LHX8, LIN28A, LMBRD1, LONP1, LRPPRC, LSM4, MACF1, MAD2L1, MAPK1, MARK2, MASTL, MATR3, MAX, MCM4, MCM8, MCM9, MCMDC2, MDM4, MED1, MED11, MEI4, METAP2, MFN2, MGAT1, MLH3, MMAA, MOS, MTAP, MTCH2, MTHFD1L, MYBBP1A, NCDN, NDEL1, NDUFA13, NDUFS2, NDUFV2, NEK9, NF2, NFYA, NGLY1, NLRP2, NLRP5, NOC2L, NOC3L, NOP2, NOTCH2, NR6A1, NTMT1, NUBPL, NUP107, NUP155, NUP214, NUP50, NUP62, NUP98, OFD1, OOEP, PBRM1, PCBP1, PCBP2, PCYT1B, PCYT2, PDE12, PDE4D, PDZK1, PEG10, PELO, PES1, PFDN2, PFN1, PIK3C2A, PIK3C3, PIK3CA, PIKFYVE, PITPNB, PITRM1, PITX2, PLK1, PMM2, POGLUT1, POLD1, POLR1B, POR, POU5F1, PPM1B, PPP1R10, PPP4C, PREP, PRKRA, PRMT1, PRMT5, PRPF19, PSEN1, PSMD4, PSMD7, PTBP1, PTK2, PTMA, RAB10, RAB6A, RAC1, RACGAP1, RAD23B, RAE1, RAF1, RANBP2, RANBP9, RAPGEF2, RBX1, RFC1, RPA1, RRM2, RUVBL1, S100A8, SAP130, SBDS, SCARB1, SDHC, SEC63, SERPINB5, SF1, SF3B1, SGPL1, SIN3A, SLC25A3, SMAD1, SMAD2, SMAD3, SMAD5, SMARCA4, SMARCA5, SMARCC1, SMC1B, SMCHD1, SMG1, SNAP23, SNRNP200, SPATA22, SPIN1, SPRY4, SPTBN1, SRD5A3, SRPRB, SRSF1, SSB, STAT3, STIM1, STRA8, STRAP, STRC, STX3, STXBP3, SUCLG1, SUGT1, SUPV3L1, SYCP2L, SYF2, TAF10, TARDBP, TBC1D14, TENM4, TGS1, TIPARP, TJP1, TKT, TMCO1, TMED10, TMED2, TMEM41B, TMOD3, TPI1, TPT1, TRIP13, TSC1, TSG101, TSPAN14, TUBG1, UBAP2L, UBE2A, UBE2I, UBE2N, UBE3A, UBP1, UBR3, UBR5, UBTF, UGDH, UPF1, UPF2, USP5, USP7, USP9X, VPS13D, VPS25, VPS33B, VPS41, WASL, WDR1, WDR11, WDR48, WTAP, XRCC1, YAP1, YBX2, YTHDC1, ZCWPW1, ZFP36L2, ZP1, ZP2, ZP3, ZP4
Column: 12967_2025_7038_MOESM2_ESM.xlsx-Table_S4-GeneName; 12967_2025_7038_MOESM2_ESM.xlsx-Table_S4-EnsembleID

Genes (977): A1BG, ABHD10, ABHD6, ACBD5, ACOXL, ACSS2, ACTB, ADM, AFG2B, AFTPH, AGO3, AHNAK, AJUBA, AKAP12, AKAP14, AKR1A1, ALDH2, ALKBH8, ALOXE3, ALYREF, ANXA3, AP1M1, AP2S1, AP4M1, APOA1, APOA2, APTX, ARGFX, ARGLU1, ARL16, ARL8A, ARMC7, ARPC3, ARPP19, ASCC1, ASRGL1, ATF3, ATF7, ATG5, ATOSB, ATP5IF1, ATP6V0C, AVPI1, B9D2, BAG1, BAG3, BAG4, BAG5, BAIAP2L2, BANF1, BARX1, BASP1, BATF3, BBLN, BCL2L11, BCS1L, BECN2, BIK, BIN2, BLOC1S2, BLOC1S4, BLOC1S6, BMP2, BNIP2, BOLA2B, BOLA3, BRAT1, BRF1, BTG2, BTK, BTLA, C12orf57, C14orf119, C19orf12, C19orf53, C19orf73, C19orf81, C1orf162, C1orf35, C1orf54, C2orf69, C6orf120, C6orf62, C9orf85, CA6, CALD1, CALM3, CAPN1, CAPZA2, CARF, CBS, CBX3, CBX5, CCDC107, CCDC110, CCDC12, CCDC51, CCND3, CCNE2, CCT7, CD200, CD48, CD52, CDC23, CDC26, CDC42, CDC42EP2, CDCA7, CDIN1, CDK5R2, CDKN2AIP, CDKN2D, CDV3, CELA3B, CENATAC, CENPM, CERS5, CFAP410, CFAP97, CFDP1, CFL2, CHCHD1, CHM, CHMP5, CHST7, CHTOP, CINP, CITED1, CLC, CLDN6, CLEC11A, CLK4, CLP1, CLPP, CMBL, CNDP2, CNEP1R1, CNFN, CNKSR3, CNOT9, CNPY4, COA6, COMMD5, COMMD7, COPB1, COPS5, COQ3, COX14, COX16, COX8A, CPOX, CPSF7, CPT1C, CRAMP1, CREB3, CREBRF, CREG1, CREM, CRHBP, CRIPT, CRYBA2, CSTF3, CTXN1, CUEDC2, CUL2, CXADR, CYB5B, CYCS, DACT1, DAG1, DAZAP2, DBP, DBR1, DCPH1, DCTN5, DDA1, DDAH2, DDIT3, DDX39A, DDX39B, DEFB115, DEFB124, DEGS1, DEPTOR, DERL2, DHDDS, DHODH, DHPS, DIS3L, DIS3L2, DLX5, DMWD, DNAJB14, DNAJC15, DNAJC25, DNAJC30, DNAJC8, DNAL1, DNASE2, DNLZ, DNMT3L, DPAGT1, DPM1, DPM2, DPRX, DRAM1, DUSP6, DUXA, DYNLL2, ECHDC1, EEIG2, EFNA3, EGLN3, EHD4, EID3, EIF3J, EIF5A2, EIF6, ELF2, ELF3, ELL3, ELOB, ELOC, ELP6, EMC4, EN1, EPHX4, EPS8L1, ERBB3, ERCC1, ERCC8, ERI3, ERN1, ERVH48-1, ETFBKMT, ETNK2, EVA1B, EXOSC1, EYA3, F11R, FABP5, FAM110D, FAM162A, FAM162B, FAM241A, FAM89B, FARP2, FASTKD5, FAU, FBXO27, FDX2, FGF13, FIS1, FKBP1B, FKBPL, FLT3LG, FMC1, FMR1NB, FNDC4, FOLR1, FRS2, FSCN1, FUCA1, FUCA2, FXN, FXYD4, FYTTD1, FZD5, GABARAPL1, GABPB2, GADD45B, GAL, GALE, GATA2, GATA6, GATC, GATD3, GDF3, GET3, GHITM, GIP, GLA, GLDC, GLS, GLTPD2, GNAL, GNG3, GNPNAT1, GPATCH3, GPCPD1, GPR155, GPX2, GRB2, GTF2A1, GTF2A2, GTF2E2, GTF3A, GUSB, H1-2, H1-5, H2AC13, H2AC14, H2AC16, H2AC17, H2AC18, H2AC4, H2AC6, H2AC8, H2AJ, H2AZ1, H2AZ2, H2BC11, H2BC13, H2BC15, H2BC21, H2BC3, H2BC5, H2BC9, H3C10, H3C2, H3C3, H3C4, H4C16, H4C5, HACD3, HADHA, HARBI1, HAUS2, HAUS6, HBZ, HDAC2, HDAC6, HDDC3, HDHD5, HEMK2, HIPK3, HLA-F, HMBS, HMOX1, HNRNPDL, HOXC10, HPDL, HROB, HSPA14, HSPA2, ICAM3, IDI1, IER5, IER5L, IFI30, IFT20, IFT80, IKZF5, ILK, IMP3, IMPDH1, ING2, ING4, INIP, INO80C, INPP5J, INTS4, IPO7, IPO9, IRF2BP1, IRX3, ITGB1BP2, ITPKA, JUNB, KBTBD6, KCNRG, KCTD6, KDELR3, KDM2B, KDM4C, KDM5B, KGD4, KHDC1, KHDC1L, KIAA1191, KITLG, KLF10, KLF16, KLF17, KLF3, KLF4, KLF5, KLF9, KMT5A, KPTN, KRABD4, KRAS, KYAT3, LAMTOR5, LARGE2, LIAS, LIPT1, LLPH, LRIF1, LRPPRC, LRRC23, LRRC41, LRRC57, LSM1, LSM10, LSM12, LTBP3, LYG1, LYPD3, LYPLA2, LYRM2, LYSMD1, LZTFL1, MAD2L1BP, MAF1, MAFA, MAGED2, MAK16, MANEAL, MAP4K1, MAPKAPK5, MARCKS, MATR3, MBD3L2, MBD3L3, MBD3L4, MBD3L5, MBLAC1, MCM5, MDK, MED29, MED4, MED6, MFSD11, MGAT2, MIB2, MICOS13, MID1IP1, MIDEAS, MIEN1, MISP, MKRN1, MMP24OS, MOB1B, MOBP, MORC3, MOSPD1, MPC1L, MPLKIP, MPPE1, MRFAP1L2, MRPL1, MRPL12, MRPL16, MRPL17, MRPL20, MRPL37, MRPL39, MRPL41, MRPL42, MRPL47, MRPL52, MRPL57, MRPL58, MRPS11, MRPS17, MRPS18A, MRPS21, MRPS24, MRPS7, MRTO4, MSMB, MTCH1, MTERF2, MTHFD1, MYADM, MYC, MYCN, MYG1, MYL12A, MZT1, NAA40, NACA, NANOGNB, NANS, NCAPD2, NCBP2AS2, NCK1, NDUFA1, NDUFA2, NDUFAF5, NDUFAF6, NDUFAF8, NDUFB11, NDUFB3, NDUFB4, NDUFB7, NDUFS5, NF2, NFYB, NHP2, NIP7, NIT1, NKX2-5, NMNAT1, NMT2, NOCT, NOL9, NOP16, NOSIP, NPB, NPIPB6, NPIPB8, NPIPB9, NPPC, NPTX2, NRDC, NRF1, NSMF, NUDC, NUDT1, NUDT4, NUDT9, NXN, OPA3, ORMDL2, OTUD6B, OVOL2, PAAF1, PABIR3, PAFAH1B1, PAFAH1B3, PANK2, PCLAF, PDCD2L, PDCL, PDCL3, PDE12, PDE6D, PDK3, PDRG1, PERP, PEX39, PFKFB4, PFKL, PGC, PHB1, PHF23, PHLDA1, PHOSPHO1, PHPT1, PIERCE2, PIF1, PIGBOS1, PIK3R4, PIN4, PIP4P1, PKIB, PKMYT1, PLA2G12A, PLBD1, PLD2, PLEKHF1, PLK4, PLPP2, PLPP5, PLVAP, PMPCB, POLD4, POLE3, POLR2I, POLR2L, POLR3H, POLR3K, POLRMT, POMP, POP5, POP7, PPIE, PPIL3, PPM1J, PPM1N, PPP1CC, PPP1R16A, PPP1R37, PPP1R8, PPTC7, PQBP1, PRDX1, PRDX4, PRKAA1, PRORP, PRPF38A, PRPH, PRPSAP2, PRR23B, PRRG1, PSMA6, PSMC3IP, PSORS1C2, PTAR1, PTCD1, PTGES, PTH1R, PTP4A1, PTS, PUS3, PXMP4, RAB11FIP1, RAB35, RAB39A, RAB3D, RAB42, RAB5A, RABEP2, RABGEF1, RABIF, RAC2, RACGAP1, RACK1, RAD51C, RAD54L, RASL10A, RBBP6, RBM14, RBM3, RBP7, RELB, RFC4, RFK, RFPL1, RGCC, RGS10, RHOC, RIT1, RMND1, RNASEH2A, RNASEH2C, RNF103, RNF11, RNF167, RNF168, RNF19B, RNF220, RNF6, RPAIN, RPF1, RPF2, RPL10L, RPL11, RPL17-C18orf32, RPL21, RPL23, RPL26, RPL30, RPL34, RPL35A, RPL37, RPL38, RPL41, RPLP2, RPP14, RPP25, RPP38, RPS6, RPS7, RRAS, RRP7A, RSPH10B, RTBDN, RTL8A, RTN2, S100A11, S100A13, S100A14, S100A16, S100A4, S100A6, S100P, SAC3D1, SAMD8, SAP18, SAP30BP, SAR1A, SAR1B, SARNP, SAT2, SBDS, SDHAF1, SDHAF2, SEC61A1, SEC61A2, SELENOM, SEMA6A, SENP5, SEPTIN12, SERTAD1, SERTAD3, SETD2, SETD9, SF1, SF3B5, SF3B6, SH3BGRL3, SHARPIN, SHISA5, SHQ1, SIGLEC10, SIRT1, SIRT4, SIRT6, SKA2, SKA3, SLC10A4, SLC16A6, SLC1A3, SLC25A16, SLC25A3, SLC25A44, SLC2A3, SLC34A2, SLC35B3, SLC35E4, SLC35F2, SLC37A3, SLC39A3, SLC71A2, SLC7A6OS, SLIRP, SMCO1, SMIM13, SMIM26, SMYD5, SNAI1, SNAPC2, SNF8, SNRNP25, SNRNP35, SNRPC, SNRPD2, SNRPG, SNU13, SNUPN, SNX8, SOAT2, SOX2, SPATA24, SPATA2L, SPATA33, SPC24, SPIC, SPINDOC, SPINK1, SPMAP2, SPMIP11, SPRING1, SPSB2, SRA1, SRARP, SRP14, SRSF2, SRSF7, SSBP1, SSX4, STAG2, STAM, STX11, STX3, STYX, SULT2B1, SUV39H1, SWSAP1, SYAP1, SYCP1, SYS1, TAF11, TAF13, TAF1D, TAFA3, TAS1R1, TBC1D20, TCEANC2, TCF24, TEFM, TERF2IP, TESK2, TFB2M, TFDP2, TFEB, TGIF1, THADA, TIAL1, TIMM8A, TLE3, TLE5, TLNRD1, TLX3, TMA7, TMED7, TMEM126B, TMEM141, TMEM150A, TMEM158, TMEM160, TMEM167B, TMEM179B, TMEM186, TMEM208, TMEM234, TMEM267, TMEM33, TMEM41B, TMEM62, TMEM92, TMUB2, TNFRSF12A, TNNC2, TNNI3, TOE1, TOMM6, TOR1B, TOR2A, TPD52L1, TPRX1, TPST1, TRA2A, TRAPPC6B, TRIM27, TRIM54, TRIML2, TRIR, TRMO, TRMT10C, TRMT61A, TRNAU1AP, TRPM4, TSACC, TSLIG1, TTI2, TTLL5, TUBB1, TVP23C, TXN, TXNDC12, TZMP1, UBE2C, UBE2F, UBE2L6, UBE2S, UBE2V2, UBE4A, UBE4B, UBP1, UBR7, UBTD1, UBXN1, UBXN2A, UBXN6, UBXN7, UCK1, UCN, UFC1, UNC45A, UQCC3, UQCC5, UQCR10, UQCRC1, URI1, URM1, USE1, USP12, USP28, UTP25, UTP3, VAMP1, VCPKMT, VMO1, VMP1, VPS33B, VPS54, WDR4, WDR45, WDR83, WDR89, WRAP53, WRAP73, WWP2, XPNPEP3, XPO1, XRCC2, XRCC6, YIF1B, YIPF2, YJU2, YRDC, YTHDF2, YY1, ZBED5, ZBED8L, ZBTB8A, ZC3H4, ZCCHC10, ZDHHC17, ZFAND2B, ZFAND4, ZFP36L1, ZFYVE1, ZFYVE19, ZIM3, ZMAT5, ZNF101, ZNF157, ZNF165, ZNF174, ZNF221, ZNF230, ZNF253, ZNF254, ZNF256, ZNF263, ZNF273, ZNF283, ZNF296, ZNF345, ZNF398, ZNF408, ZNF410, ZNF48, ZNF485, ZNF486, ZNF487, ZNF530, ZNF544, ZNF557, ZNF568, ZNF576, ZNF577, ZNF581, ZNF593, ZNF611, ZNF614, ZNF639, ZNF667, ZNF668, ZNF669, ZNF670, ZNF676, ZNF679, ZNF682, ZNF7, ZNF701, ZNF705A, ZNF716, ZNF724, ZNF728, ZNF729, ZNF735, ZNF736, ZNF75A, ZNF789, ZNF79, ZNF791, ZNF8, ZNF90, ZNF92, ZNF98, ZNFX1, ZNG1B, ZNHIT1, ZNHIT2, ZNRD2, ZPR1, ZSCAN18, ZSCAN32, ZSCAN4, ZSCAN5A, ZSCAN5B
Column: 12967_2025_7038_MOESM2_ESM.xlsx-Table_S5-Unnamed_1

Genes (45): ATF2, BARX1, BATF3, CEBPG, CREB1, CREB5, CTCFL, DBP, EBF1, ELK1, EN1, ETS1, GATA2, GATA3, GATA6, GBX2, GSC, HEY2, HOXB6, HOXC10, HOXC9, IRX3, ISL2, JDP2, KLF12, KLF3, MITF, MSX1, NANOG, NFYC, OSR2, PLAG1, POU5F1B, SP2, SP4, TFAP2D, VEZF1, YY1, YY2, ZFP28, ZNF121, ZNF148, ZNF260, ZNF281, ZNF394
Column: 12967_2025_7038_MOESM2_ESM.xlsx-Table_S5-Unnamed_2; 12967_2025_7038_MOESM2_ESM.xlsx-Table_S5-Unnamed_5

Genes (978): A1BG, ABHD10, ABHD6, ACBD5, ACOXL, ACSS2, ACTB, ADM, AFG2B, AFTPH, AGO3, AHNAK, AJUBA, AKAP12, AKAP14, AKR1A1, ALDH2, ALKBH8, ALOXE3, ALYREF, ANXA3, AP1M1, AP2S1, AP4M1, APOA1, APOA2, APTX, ARGFX, ARGLU1, ARL16, ARL8A, ARMC7, ARPC3, ARPP19, ASCC1, ASRGL1, ATF3, ATF7, ATG5, ATOSB, ATP5IF1, ATP6V0C, AVPI1, B9D2, BAG1, BAG3, BAG4, BAG5, BAIAP2L2, BANF1, BARX1, BASP1, BATF3, BBLN, BCL2L11, BCS1L, BECN2, BIK, BIN2, BLOC1S2, BLOC1S4, BLOC1S6, BMP2, BNIP2, BOLA2B, BOLA3, BRAT1, BRF1, BTG2, BTK, BTLA, C12orf57, C14orf119, C19orf12, C19orf53, C19orf73, C19orf81, C1orf162, C1orf35, C1orf54, C2orf69, C6orf120, C6orf62, C9orf85, CA6, CALD1, CALM3, CAPN1, CAPZA2, CARF, CBS, CBX3, CBX5, CCDC107, CCDC110, CCDC12, CCDC51, CCND3, CCNE2, CCT7, CD200, CD48, CD52, CDC23, CDC26, CDC42, CDC42EP2, CDCA7, CDIN1, CDK5R2, CDKN2AIP, CDKN2D, CDV3, CELA3B, CENATAC, CENPM, CERS5, CFAP410, CFAP97, CFDP1, CFL2, CHCHD1, CHM, CHMP5, CHST7, CHTOP, CINP, CITED1, CLC, CLDN6, CLEC11A, CLK4, CLP1, CLPP, CMBL, CNDP2, CNEP1R1, CNFN, CNKSR3, CNOT9, CNPY4, COA6, COMMD5, COMMD7, COPB1, COPS5, COQ3, COX14, COX16, COX8A, CPOX, CPSF7, CPT1C, CRAMP1, CREB3, CREBRF, CREG1, CREM, CRHBP, CRIPT, CRYBA2, CSTF3, CTXN1, CUEDC2, CUL2, CXADR, CYB5B, CYCS, DACT1, DAG1, DAZAP2, DBP, DBR1, DCPH1, DCTN5, DDA1, DDAH2, DDIT3, DDX39A, DDX39B, DEFB115, DEFB124, DEGS1, DEPTOR, DERL2, DHDDS, DHODH, DHPS, DIS3L, DIS3L2, DLX5, DMWD, DNAJB14, DNAJC15, DNAJC25, DNAJC30, DNAJC8, DNAL1, DNASE2, DNLZ, DNMT3L, DPAGT1, DPM1, DPM2, DPRX, DRAM1, DUSP6, DUXA, DYNLL2, ECHDC1, EEIG2, EFNA3, EGLN3, EHD4, EID3, EIF3J, EIF5A2, EIF6, ELF2, ELF3, ELL3, ELOB, ELOC, ELP6, EMC4, EN1, EPHX4, EPS8L1, ERBB3, ERCC1, ERCC8, ERI3, ERN1, ERVH48-1, ETFBKMT, ETNK2, EVA1B, EXOSC1, EYA3, F11R, FABP5, FAM110D, FAM162A, FAM162B, FAM241A, FAM89B, FARP2, FASTKD5, FAU, FBXO27, FDX2, FGF13, FIS1, FKBP1B, FKBPL, FLT3LG, FMC1, FMR1NB, FNDC4, FOLR1, FRS2, FSCN1, FUCA1, FUCA2, FXN, FXYD4, FYTTD1, FZD5, GABARAPL1, GABPB2, GADD45B, GAL, GALE, GATA2, GATA6, GATC, GATD3, GDF3, GET3, GHITM, GIP, GLA, GLDC, GLS, GLTPD2, GNAL, GNG3, GNPNAT1, GPATCH3, GPCPD1, GPR155, GPX2, GRB2, GTF2A1, GTF2A2, GTF2E2, GTF3A, GUSB, H1-2, H1-5, H2AC13, H2AC14, H2AC16, H2AC17, H2AC18, H2AC4, H2AC6, H2AC8, H2AJ, H2AZ1, H2AZ2, H2BC11, H2BC13, H2BC15, H2BC21, H2BC3, H2BC5, H2BC9, H3C10, H3C2, H3C3, H3C4, H4C16, H4C5, HACD3, HADHA, HARBI1, HAUS2, HAUS6, HBZ, HDAC2, HDAC6, HDDC3, HDHD5, HEMK2, HIPK3, HLA-F, HMBS, HMOX1, HNRNPDL, HOXC10, HPDL, HROB, HSPA14, HSPA2, ICAM3, IDI1, IER5, IER5L, IFI30, IFT20, IFT80, IKZF5, ILK, IMP3, IMPDH1, ING2, ING4, INIP, INO80C, INPP5J, INTS4, IPO7, IPO9, IRF2BP1, IRX3, ITGB1BP2, ITPKA, JUNB, KBTBD6, KCNRG, KCTD6, KDELR3, KDM2B, KDM4C, KDM5B, KGD4, KHDC1, KHDC1L, KIAA1191, KITLG, KLF10, KLF16, KLF17, KLF3, KLF4, KLF5, KLF9, KMT5A, KPTN, KRABD4, KRAS, KYAT3, LAMTOR5, LARGE2, LIAS, LIPT1, LLPH, LRIF1, LRPPRC, LRRC23, LRRC41, LRRC57, LSM1, LSM10, LSM12, LTBP3, LYG1, LYPD3, LYPLA2, LYRM2, LYSMD1, LZTFL1, MAD2L1BP, MAF1, MAFA, MAGED2, MAK16, MANEAL, MAP4K1, MAPKAPK5, MARCKS, MATR3, MBD3L2, MBD3L3, MBD3L4, MBD3L5, MBLAC1, MCM5, MDK, MED29, MED4, MED6, MFSD11, MGAT2, MIB2, MICOS13, MID1IP1, MIDEAS, MIEN1, MISP, MKRN1, MMP24OS, MOB1B, MOBP, MORC3, MOSPD1, MPC1L, MPLKIP, MPPE1, MRFAP1L2, MRPL1, MRPL12, MRPL16, MRPL17, MRPL20, MRPL37, MRPL39, MRPL41, MRPL42, MRPL47, MRPL52, MRPL57, MRPL58, MRPS11, MRPS17, MRPS18A, MRPS21, MRPS24, MRPS7, MRTO4, MSMB, MTCH1, MTERF2, MTHFD1, MYADM, MYC, MYCN, MYG1, MYL12A, MZT1, NAA40, NACA, NANOGNB, NANS, NCAPD2, NCBP2AS2, NCK1, NDUFA1, NDUFA2, NDUFAF5, NDUFAF6, NDUFAF8, NDUFB11, NDUFB3, NDUFB4, NDUFB7, NDUFS5, NF2, NFYB, NHP2, NIP7, NIT1, NKX2-5, NMNAT1, NMT2, NOCT, NOL9, NOP16, NOSIP, NPB, NPIPB6, NPIPB8, NPIPB9, NPPC, NPTX2, NRDC, NRF1, NSMF, NUDC, NUDT1, NUDT4, NUDT9, NXN, OPA3, ORMDL2, OTUD6B, OVOL2, PAAF1, PABIR3, PAFAH1B1, PAFAH1B3, PANK2, PCLAF, PDCD2L, PDCL, PDCL3, PDE12, PDE6D, PDK3, PDRG1, PERP, PEX39, PFKFB4, PFKL, PGC, PHB1, PHF23, PHLDA1, PHOSPHO1, PHPT1, PIERCE2, PIF1, PIGBOS1, PIK3R4, PIN4, PIP4P1, PKIB, PKMYT1, PLA2G12A, PLBD1, PLD2, PLEKHF1, PLK4, PLPP2, PLPP5, PLVAP, PMPCB, POLD4, POLE3, POLR2I, POLR2L, POLR3H, POLR3K, POLRMT, POMP, POP5, POP7, PPIE, PPIL3, PPM1J, PPM1N, PPP1CC, PPP1R16A, PPP1R37, PPP1R8, PPTC7, PQBP1, PRDX1, PRDX4, PRKAA1, PRORP, PRPF38A, PRPH, PRPSAP2, PRR23B, PRRG1, PSMA6, PSMC3IP, PSORS1C2, PTAR1, PTCD1, PTGES, PTH1R, PTP4A1, PTS, PUS3, PXMP4, RAB11FIP1, RAB35, RAB39A, RAB3D, RAB42, RAB5A, RABEP2, RABGEF1, RABIF, RAC2, RACGAP1, RACK1, RAD51C, RAD54L, RASL10A, RBBP6, RBM14, RBM3, RBP7, RELB, RFC4, RFK, RFPL1, RGCC, RGS10, RHOC, RIT1, RMND1, RNASEH2A, RNASEH2C, RNF103, RNF11, RNF167, RNF168, RNF19B, RNF220, RNF6, RPAIN, RPF1, RPF2, RPL10L, RPL11, RPL17-C18orf32, RPL21, RPL23, RPL26, RPL30, RPL34, RPL35A, RPL37, RPL38, RPL41, RPLP2, RPP14, RPP25, RPP38, RPS6, RPS7, RRAS, RRP7A, RSPH10B, RTBDN, RTL8A, RTN2, S100A11, S100A13, S100A14, S100A16, S100A4, S100A6, S100P, SAC3D1, SAMD8, SAP18, SAP30BP, SAR1A, SAR1B, SARNP, SAT2, SBDS, SCNM1, SDHAF1, SDHAF2, SEC61A1, SEC61A2, SELENOM, SEMA6A, SENP5, SEPTIN12, SERTAD1, SERTAD3, SETD2, SETD9, SF1, SF3B5, SF3B6, SH3BGRL3, SHARPIN, SHISA5, SHQ1, SIGLEC10, SIRT1, SIRT4, SIRT6, SKA2, SKA3, SLC10A4, SLC16A6, SLC1A3, SLC25A16, SLC25A3, SLC25A44, SLC2A3, SLC34A2, SLC35B3, SLC35E4, SLC35F2, SLC37A3, SLC39A3, SLC71A2, SLC7A6OS, SLIRP, SMCO1, SMIM13, SMIM26, SMYD5, SNAI1, SNAPC2, SNF8, SNRNP25, SNRNP35, SNRPC, SNRPD2, SNRPG, SNU13, SNUPN, SNX8, SOAT2, SOX2, SPATA24, SPATA2L, SPATA33, SPC24, SPIC, SPINDOC, SPINK1, SPMAP2, SPMIP11, SPRING1, SPSB2, SRA1, SRARP, SRP14, SRSF2, SRSF7, SSBP1, SSX4, STAG2, STAM, STX11, STX3, STYX, SULT2B1, SUV39H1, SWSAP1, SYAP1, SYCP1, SYS1, TAF11, TAF13, TAF1D, TAFA3, TAS1R1, TBC1D20, TCEANC2, TCF24, TEFM, TERF2IP, TESK2, TFB2M, TFDP2, TFEB, TGIF1, THADA, TIAL1, TIMM8A, TLE3, TLE5, TLNRD1, TLX3, TMA7, TMED7, TMEM126B, TMEM141, TMEM150A, TMEM158, TMEM160, TMEM167B, TMEM179B, TMEM186, TMEM208, TMEM234, TMEM267, TMEM33, TMEM41B, TMEM62, TMEM92, TMUB2, TNFRSF12A, TNNC2, TNNI3, TOE1, TOMM6, TOR1B, TOR2A, TPD52L1, TPRX1, TPST1, TRA2A, TRAPPC6B, TRIM27, TRIM54, TRIML2, TRIR, TRMO, TRMT10C, TRMT61A, TRNAU1AP, TRPM4, TSACC, TSLIG1, TTI2, TTLL5, TUBB1, TVP23C, TXN, TXNDC12, TZMP1, UBE2C, UBE2F, UBE2L6, UBE2S, UBE2V2, UBE4A, UBE4B, UBP1, UBR7, UBTD1, UBXN1, UBXN2A, UBXN6, UBXN7, UCK1, UCN, UFC1, UNC45A, UQCC3, UQCC5, UQCR10, UQCRC1, URI1, URM1, USE1, USP12, USP28, UTP25, UTP3, VAMP1, VCPKMT, VMO1, VMP1, VPS33B, VPS54, WDR4, WDR45, WDR83, WDR89, WRAP53, WRAP73, WWP2, XPNPEP3, XPO1, XRCC2, XRCC6, YIF1B, YIPF2, YJU2, YRDC, YTHDF2, YY1, ZBED5, ZBED8L, ZBTB8A, ZC3H4, ZCCHC10, ZDHHC17, ZFAND2B, ZFAND4, ZFP36L1, ZFYVE1, ZFYVE19, ZIM3, ZMAT5, ZNF101, ZNF157, ZNF165, ZNF174, ZNF221, ZNF230, ZNF253, ZNF254, ZNF256, ZNF263, ZNF273, ZNF283, ZNF296, ZNF345, ZNF398, ZNF408, ZNF410, ZNF48, ZNF485, ZNF486, ZNF487, ZNF530, ZNF544, ZNF557, ZNF568, ZNF576, ZNF577, ZNF581, ZNF593, ZNF611, ZNF614, ZNF639, ZNF667, ZNF668, ZNF669, ZNF670, ZNF676, ZNF679, ZNF682, ZNF7, ZNF701, ZNF705A, ZNF716, ZNF724, ZNF728, ZNF729, ZNF735, ZNF736, ZNF75A, ZNF789, ZNF79, ZNF791, ZNF8, ZNF90, ZNF92, ZNF98, ZNFX1, ZNG1B, ZNHIT1, ZNHIT2, ZNRD2, ZPR1, ZSCAN18, ZSCAN32, ZSCAN4, ZSCAN5A, ZSCAN5B
Column: 12967_2025_7038_MOESM2_ESM.xlsx-Table_S5-Unnamed_3

Genes (17): BARX1, BATF3, CTCFL, GATA6, HOXC10, HOXC9, ISL2, KLF12, NANOG, SP2, TFAP2D, VEZF1, YY1, ZFP28, ZNF121, ZNF148, ZNF260
Column: 12967_2025_7038_MOESM2_ESM.xlsx-Table_S6-Table_S5_17_TFs_that_showed_a_loss_of_binding_to_associated_regulatory_regions_in_III-1_genome

Paper: PMC12584518
